Paper: PMC11101926
Source: Rummagene, which extracts columns of genes from supplementary tables. Genes are given as human symbols even where the study used another organism, and not in the table's order.

Column: mmc1.docx-0-Group
Genes (5): BAG6, C6orf47, PRB3, GPANK1, CLIC1

Column: mmc1.docx-1-Group
Genes (6): GPANK1, PRB3, CLIC1, C6orf47, MSH5, BAG6
